Paper: PMC4752935
Source: Rummagene, which extracts columns of genes from supplementary tables. Genes are given as human symbols even where the study used another organism, and not in the table's order.

Column: gim2015104x1.xls-Supplemental_Table_1-Gene
Caption: Click here for additional data file
Genes (990): VAMP1 PTS RSPO1 SOX4 SNAP47 AASDHPPT FAM89A ZFP37 TSPAN12 SGIP1 PPT2 MRPS18A POU2AF1 SAYSD1 MED31 NF2 BMF DEPP1 PCCA CEMIP TRHR GPHA2 MXRA5 CLIC5 C11orf52 MEN1 SCN4B MCF2L2 TG DCLK2 PRTFDC1 TOR2A MND1 ARL4C MSH6 TNNT2 RAB23 OR4X2 MRGPRE RGL2 AKR1C8 NLRC5 COMMD3-BMI1 ETFA SLC22A4 CCDC34 ARFGAP1 MUC2 APC CALR GBP3 RAB34 STK40 TREH POU5F1B SNX24 PYROXD1 CD320 DNAJB14 PNPLA7 CALHM6 ANKRD46 RGMA MFF LGALS14 UBAP2L JCAD GHRHR LATS1 GNA14 KRT25 OR2K2 TMEM116 YWHAQ GLP2R FLCN CCDC136 POGZ TMC1 HSD11B1 MRE11 NOTCH3 MARCHF1 CPA1 LMNA ALDH7A1 HOOK2 ACTA2 DEFB113 GPR65 ENTREP1 TRDN ASCL5 QTMAN RHOBTB2 UBLCP1 LCE3E FH SLC2A1 FHL3 IL23R DLG5 PAX4 TAF1A PRAMEF5 HELZ2 P2RY11 DNAAF3 LCNL1 CYP4F12 TGFB2 RNF224 TNP1 MTR MALSU1 TFR2 BRIP1 MPV17L2 RSL24D1 NR1D1 AZIN1 ISLR CDKN1B C1orf53 HLA-DQA1 SLC6A8 DPM1 CWF19L2 ARPP19 S100A3 BLM TUT7 PDSS1 DNAJC27 TIGD4 RCHY1 CCDC148 FAM221B SEZ6 DYNC1I2 KMT5A TMEM39A VENTX METRN SLC35E1 TNFAIP8L2-SCNM1 GCH1 DND1 BCKDHB HJV QRSL1 ZFYVE16 MUTYH CNN3 RANGRF FBP1 ENTPD5 FCHO1 CMC4 SYPL2 AK7 AKT2 OR2V1 NAA10 NMUR2 PPP1R14A TAS2R38 NT5DC1 PARM1 SGSM1 SH3BP1 TGFB3 CYP11B1 ZNF789 GPR31 CAV3 PDCD1 MCEE OR2H1 PRSS50 C11orf42 DNASE1L2 TRAF5 CIMIP1 GCGR NUDT18 PAQR3 GPR87 SLC10A2 MMP26 USP1 RBMS3 PUM3 TAFA4 GAB2 HFM1 HPD ITGAD ZNF703 BLK CDH1 ARG1 RB1 GGCX RSL1D1 GARNL3 ALB GCK KCNV1 TSSK1B GNPTAB R3HDM2 FCGRT STX3 MYLK TONSL H2AB1 AGL HDGFL1 DEFB126 B4GALT4 CHST9 WDCP SLC40A1 COL23A1 MARCKSL1 ULBP3 SPRYD7 EEF1D NRTN MTRR GAA HBEGF ZNF697 PSMB3 DEFB104A F13A1 DHX9 ANK2 SCPEP1 TXNRD1 APOB PRKAR2B AGBL1 UGT2B28 ACTC1 PPM1H IL21R SLC22A9 RHBDL3 MED27 SLC29A1 ZNF34 PPP1R2B OIP5 UCN2 CASQ2 PTEN LDLRAP1 TMEM178A ZNF142 CPT1A DBI IGFBP2 PTGDR2 CCR5 CMPK1 LDLR PLA2G12A ZIC5 SERPINC1 HNF4A NEIL1 CYP21A2 UBXN4 INS ASS1 SNIP1 DLD EFHD1 FGFR1OP2 CDKN2A TRIM31 BET1L OTOG IVD DCXR OR6V1 DISP1 RPS10 NDUFS3 ALDOB RLF GATM CSHL1 BRCC3 GLA TTPA TAT EPYC SERPINA1 EPB41L2 HEPN1 SCN5A LMBRD1 CCNDBP1 MAG GPRASP2 PRR15 NAGLU RAB9A LRRTM3 KRIT1 DSP ZNF503 MON1A CFAP74 PLAAT4 ZNF136 TRH CDC73 TP53AIP1 ELP4 DSC2 BRCA1 CALU DDX1 ACVRL1 HMGCS2 SPATA31A7 SLC16A7 OR4M2 COPG2 G6PC1 ETFDH JUP TPRX1 SERPINB6 PDCD2 AGO2 CHCHD10 ZNF707 CDC25B GPR12 HNF1B FUNDC1 NDUFA6 MLH1 MMAB PROS1 HNF1A CT83 MANBA UBE2C SMAD3 OLIG1 PCDHA9 G2E3 BCKDHA DCD C1orf122 INSIG2 PLCG1 DCTN2 NODAL GH1 NME2 ZBTB47 C11orf65 PLXNC1 SLC6A12 SDF2L1 ENHO SRM PIAS3 VASH2 CCDC144A CITED1 SPINK9 OR52B4 COQ7 NKX2-6 NUDCD1 ZNF317 GINS3 SLC5A5 PORCN GLIS3 CHRNB4 GLG1 TBX19 MMUT TFB2M PALB2 OR10K2 IL12RB1 CCDC172 MAX SATL1 FAR1 TENT5D ZKSCAN4 RBM17 PRR5 SCN4A SCRG1 OR51E2 AURKB HERC4 IL1R1 STK11 TMEM43 TACC2 DNAJC15 DPPA3 OR51G1 SPRYD3 EME1 LIMS1 AGRP ITIH5 CNNM2 F10 TIMELESS GRM6 STK32A TMEM240 RET TSC2 C1orf105 CLCNKB PROC TENT2 UGT1A9 ABTB3 PAH LNX1 TGFBR1 PTPRB INCA1 ETFB BRCA2 F5 GAP43 DPP3 PCSK9 ERP29 CD300LG TMEM131L PRAF2 TICRR CAMK1 ACTR1B HCN1 NDUFS4 DAG1 KCNE2 VAMP8 COL1A2 PTCH1 SNTA1 KLHL12 NAGS ACADM RYR1 DOC2A SLC22A5 DSG2 TERF2 NF1 PPP1R15A MYL11 PPP1R3D S100G RASA4 HAUS7 HSD11B2 U2AF1L4 CCDC125 SLC3A1 GBA1 TBPL2 H6PD COQ6 CLCN6 TRAPPC5 DPEP3 TNNI3 KIF6 PDIA4 EPRS1 DNAH1 GC VHL DCAF8L1 CARD11 SLC2A9 ZNF644 AKAP9 ERG FAT1 DHCR7 RNF169 PDLIM4 GRM1 PPP1R7 KIF24 ADI1 TWF1 SRGAP2B RASGRP1 SYDE2 KCNJ5 ZNF429 ENAH RPL34 ASL DSTN PTGER2 CDH17 OR10G9 PHKG2 CCDC28A ENY2 GPA33 SCN7A ZNF613 SRPX2 ZNF668 LDHA SPIN2B SLC9B2 PIEZO2 GOLGA8J SMARCA1 NTRK1 PPARGC1B PFKP ZNF589 MT1G CBS POU1F1 SPRY4 EBP PSG5 MYOZ2 SPAG7 PRSS23 DAD1 COG6 TRADD CYP2D7 MEIOB MFHAS1 OCIAD2 COQ2 NOTCH4 FAM163B OTULIN KLF11 ANAPC15 ACCSL LRRC7 TP53 SDHD SELP C6orf141 NPC1 GTF2I EDEM1 FAAP100 MATN4 PPP1R36 HSBP1L1 KCNC1 SECISBP2 DCHS1 VDAC2 LY6G6F KRTAP5-6 DYRK3 MTPAP COX5A CXXC4 SMAD4 TSHR NECAP2 AQP9 F7 DNASE1L1 COQ9 PLK2 POU6F1 A3GALT2 MSH4 ZNF528 OGN USF3 SRY TTC39C GUCA2A CPS1 PLEKHA2 FICD GRIN2C AKR7L LRP10 LHX3 MARCHF6 PTPN20 SPDYE5 FBN1 UPF3B ALPP NKX3-2 IDS SLC39A11 LPAR2 HAMP LRFN5 OR56A1 PCDHGA8 DPH3 ZNF354B PTTG1 MROH1 TSPAN9 RLN3 KIF2C YTHDC1 GPRIN2 KCNJ2 DGAT1 SH2D1B LAMB1 SYT4 SPATA2L CACNB3 MYL2 SNAI1 ANKRD16 GPR22 ARHGEF6 ZNF264 TNFSF8 FOXM1 ABCG5 F12 BARX2 SLC7A9 UBIAD1 KNDC1 LIPM SRRT CDK14 CNOT4 DDX60 BTD GIPC3 DBT OR1D5 ZNF285 LRRD1 WT1 GSTP1 BTG3 TENM1 SCP2D1 GCDH BEND4 HYDIN PAXIP1 ARVCF PCCB TPM1 TM4SF20 RPL4 SERPINB1 PLIN2 APOA1 WNT8B CEL CACNA1S SLC67A2 STX2 NPIPB3 NOP2 ALDH1A1 ACTR10 PCGF3 SIRPG TMEM245 TRABD2B KLB PARP9 NKPD1 PTMS NEUROD1 TNFAIP1 BCHE ZKSCAN2 PAPOLA PDX1 GRAP2 YIPF5 SPMIP3 RP1 DNA2 ZHX1 MMACHC GPATCH8 SALL3 MLLT3 FOXJ1 OR4D9 MAGEH1 MRFAP1L1 F13B RBM47 CYP27B1 SPATA31A1 GPATCH3 ZMYND10 HTR2B DUSP11 APTX FBXL4 SLC46A1 REEP1 PMS2 MMAA IYD CHRNA1 TEDDM1 NSA2 MAGEB5 ABCA1 DEFB105B PLA2G6 TPO SPR BLVRA CRADD TIGD2 ADAM18 CASP14 NPRL2 REV1 DDIT4L LELP1 FABP2 ACP7 TXNDC16 REXO2 MTHFR SLC19A3 NINL TRIM17 TGFBR2 USP17L1 APOH SCAPER MTX2 EGLN1 ZNF683 SLC10A3 RAPGEF6 FASTKD5 TRAF2 EEFSEC TRAM1 TAF8 HOXB9 H2AZ2 CDC42BPA PRKAG1 TSHB C1orf146 TBC1D14 RIPK2 MYH7 ADGRA3 CACNA1C ZFAT CSNK1A1L BDKRB1 PAX8 ZBTB12 AKAP10 RHOBTB1 SDHAF2 ELN POTEM SLC37A4 MYBPC3 SDHB NR1I2 WEE1 CLVS1 FAH CGGBP1 RNF138 PPP4R4 COL6A3 RPL10A CCNK CFTR F9 METAP2 TMEM201 HMGCL RARRES1 CHRNA10 RSPO3 VANGL2 SNAPC4 ENG MSH2 BIRC3 PDSS2 FCRLA SYP SLC19A2 SH3BP5 PGPEP1 PPM1J AQP11 ATP7B HTT ARTN POU3F1 RTCB PCBD1 A1BG HMX3 GNA12 LAMC3 MRGPRX2 F8 NKG7 GUCD1 GPX4 GALT SFXN2 ATP9A FAM133B TOP1 SLC6A19 ABCD1 EMC1 POLD1 GARIN1B CEP76 CADPS NXN MYH11 SPMIP5 ACTG2 GZMM LVRN KDM5B TSC1 OR9I1 OR4D6 RGS4 UGDH ZNF568 GOLGA8R SLC26A2 EEPD1 DPF3 KIAA2013 PGAP4 CSTF3 TASOR NAV3 OXLD1 GSTZ1 PLA2G10 POLD3 MMADHC COL3A1 DDX17 SPATA4 CA10 MYL12A VTI1A GDF5 UFSP1 SHISA8 RAN HIVEP2 PRAMEF2 RNF207 RAI1 GPR45 BMPR1A GIGYF2 HBQ1 HBB DUS1L SPSB4 ADD3 SPDYE2 CBLN3 SEC14L2 B4GALT7 SUN5 YBX1 ZFP28 CATSPER4 PSMB5 PHAF1 PYGL TLR5 TTC21A SPINK8 DUOX2 MAP3K11 OR10G3 CYP4A22 PCDHB6 LCTL ARF5 ZNF827 DCAF15 SLIT2 SCGB2B2 MMP2 PEX19 GOT1 RCC1L LYSMD1 QDPR CBLN1 FBXW8 OTC RCL1 ST3GAL6 COQ8A PHTF1 ZNF521 KAT2B RNF123 ELP6 TMUB2 EI24 PTMA GYS2 CCNE2 KRT20 IL5 WDR5 PPY KCNE1 CLEC4A TP53TG3D GAMT SCAP FEV GPR155 CCR6 ENDOD1 CATSPERB MYL3 HLCS BAGE4 KIF1B TULP4 NOMO2 SLC39A4 DUOXA2 MAPK13 MLF2 KRABD5 RYR2 EBI3 IL27 APOA4 DOC2B SENP1 UNC13D WDTC1 SDHC SCFD1 PRKAG2 PML PLIN4 GALE RELL1
